Paper: PMC10983874 (part 2 of 7)
Source: Rummagene, which extracts columns of genes from supplementary tables. Genes are given as human symbols even where the study used another organism, and not in the table's order.

Column: media-4.xlsx-Random_Subsets-Set_1
Genes (2279): TAGLN CIMIP2B AGBL3 ACTR6 CYP4Z1 IQCB1 ADK IPO7 COL10A1 CAMTA2 TMEM63A MRFAP1 GPR137B GOLT1A DCST2 ZNF677 APP ZNF382 TMEM132B TM9SF1 IFI35 RBX1 FGF14 SIGIRR PICALM PTPN9 KLHL4 SORCS3 MED19 TMEM38A NKD2 PRUNE2 PLCD1 HNRNPC VMA22 GBP7 DCAF11 ZCCHC9 SLC27A1 KCNH7 NUCB1 LY86 FAIM FGF1 ARHGAP42 DRP2 TRIM69 ZNF148 SLC26A4 MANEAL OSCP1 TYW1 CHIC2 TRIM46 MED20 SULT4A1 MAD2L1BP NFKB2 THAP5 TCEAL1 ATP6AP2 CDK10 NR2C2AP CSPP1 GJB6 DYRK2 C1RL BRPF3 KCNJ5 VSX1 NEFH CAPN2 SEMA4A HAMP SBF2 EPS15L1 MAEL GSK3A CFAP96 NRSN1 ROBO4 SLC19A1 SPDEF SLC16A10 TSNAXIP1 SEMA6B ZNF32 AWAT1 ADAM23 LFNG ISY1 AP4M1 CDH9 ST3GAL4 FAM131B HAUS3 PRRG1 CSNK1D PNO1 TGOLN2 CLEC4G WDR12 FAT1 KLHDC8B FCGBP ARHGEF17 SLC27A2 DOCK4 ADAMTS14 RANBP3 NEK7 CDK16 ZNF500 NUP93 POLE3 LRRTM2 PTPN1 BRDT FBXL22 WRNIP1 HDAC11 CTTNBP2 ACTR2 RFX5 CFAP263 TCTN2 GABARAPL2 ZNF189 BEST3 HMGXB4 ZNF207 VMO1 NFXL1 C11orf24 NPM2 PCBP3 RNF207 MAFG TLR3 CBY1 CA9 RNF166 FUBP1 LRRFIP1 SLC9A5 PCDHGB5 SLC75A1 MPPED2 PRNP PDCD10 EPHA10 CDCP1 AUTS2 RABEPK MYBPHL NEIL1 DGCR2 RIMS1 KLHL10 SEC16A RNF112 ATP8B1 ZDHHC7 TSPAN3 FGFR1OP2 CAND1 PLK2 FGD3 MFNG SNRNP25 REPS2 PPP1R3G EVI2B SLK CKAP2 RXRA VASP CREG1 FOXP2 TMEM9B E2F3 GNB1L TJP1 NPTX1 PRDM11 PLCH1 USP51 MID1 SEC63 ABCB9 NINJ2 SLC8A3 C4BPB URGCP FBXO21 P2RX5 ABCG4 IMP4 ZNF586 R3HCC1 CETN3 PAPOLB POLR2K TOM1 L3MBTL1 RANBP1 ZFAND6 DCUN1D1 TULP2 ASB6 ADAP2 RABL2B LAMC1 DCAF15 B9D1 ARID4B MKS1 NEK2 AP3M1 CAPRIN2 CTDSP2 VAMP1 GFPT2 CYS1 SSR2 PLCE1 ZNF707 PLXNC1 SIGLEC5 STMN2 RNF220 ASGR1 DLK2 CDC27 SLTM IGFBP7 ATF7IP2 PHTF1 UBE2D1 SLC9A2 XKR8 CCDC43 SPATC1 FOXC1 NAE1 ELAVL1 OLFML3 SEC61A2 MAPT PLEKHM1 WDR17 XKR6 CAP1 COPS7A ACY1 ATF1 LRRC1 ZNHIT2 ZNF205 HYCC2 SHBG APC2 LTC4S EFHB MED12L INTS4 ARMC6 TSHZ2 ERF AANAT EFEMP1 OR2T11 E2F6 LYL1 CNNM2 TEX15 RHPN2 NPL FAT3 AK1 CXCR4 CACNA2D3 OCM PRKCB MRAP2 TNNC2 LIFR QNG1 CACNA1A ZDHHC20 NHSL1 SGTB CLEC12A NAPA EXOC4 AMN1 RETSAT OLFML2A MEA1 GNA11 MOSPD2 TRAF4 RIBC2 SLC35E1 CLIC4 ITGB2 RGS9 LMBRD1 IREB2 SLMAP DDX1 KCNH1 ZNRF1 TMEFF2 PSMD9 ZNF526 CACNG6 INHBC MYCBP2 USP45 BANK1 RAPGEFL1 ZNF671 KCTD21 SEC14L1 GPR156 PES1 PMM1 ZNF821 KBTBD6 QTGAL QRICH2 TNR LRP8 ARHGEF18 SNTG2 ACBD5 PLA2G4A MYO1B SUMO3 SNRPB FES LRTOMT AXIN1 KISS1 TBC1D12 CYBRD1 SOX15 SHF TUSC3 CNIH4 SNRNP200 ENOX2 GOLGB1 ZNF608 TRIM65 LRIG2 NOTCH1 MTUS2 POLR2C NPY5R MORN4 NACA DEGS2 RLF SH3GLB2 KCNB1 PRR4 MAP7D2 RAB3B NNMT UBE2G2 UROS SEMA4B NQO2 CDK5RAP2 EHMT1 SIRT7 DACH1 ADA TRIM36 ZNF778 ZNF665 PTH2R RGS19 CLSTN3 VPS37A MAG GEMIN8 CYB5D2 LIN7A IL12A EVL SRGAP3 CLK2 APTX SPOCK3 CPXM2 CHAF1A C22orf31 CABIN1 ANAPC11 RIPK1 SLC1A1 STXBP5L PCDHA13 FMN2 ORAI3 LGI2 TMEM130 ANKRD35 YIPF2 PRKD3 ST6GALNAC4 TYRO3 SLC6A9 HKDC1 CDC25B MFSD6 RBM38 KRI1 NLGN1 ICA1 KCNN3 PSMC1 PCDHGC3 BSCL2 PPAN CDH24 ALDH3B1 HCN3 GLT8D1 ZNF589 SCARA3 BARX2 ANKRD13A EIF2B5 TMEM91 TP53INP1 UBE3A TBC1D20 IVNS1ABP PHKG2 SH3BP2 BBOX1 CCDC157 DOCK8 GRAMD4 KLF15 LMBRD2 MCAM C21orf58 SLC11A2 ZCCHC3 THNSL2 RBM5 UBXN1 BFSP1 ENTPD3 GRN TFEB SYCE2 FUT2 YPEL2 CDKN1A ENTPD2 GLMN TNRC6C ELAVL3 HAUS4 MORF4L2 TP53I13 CASP4 TMED9 MAP3K6 KATNA1 PDZD2 RYR1 MOCS3 NCS1 BATF3 SIGLEC10 WASF2 DAZAP1 PML TMBIM4 ACER3 VPS37C YKT6 LTBR YTHDF1 CCNYL1 HNRNPA1 RAB11A FAN1 NFKBIZ WSB1 NAPSA MPP2 CSF3R GLP2R LMO4 LHFPL3 JAK2 ZNF592 MAGEF1 DOK4 NTNG2 JAM2 PPP1R9B CYFIP2 ZDHHC11 CALN1 CREB5 ASNS THOC1 SNX19 AP1M1 PPARGC1B TEAD3 ILF3 STK35 CNTN6 MRO RRP7A RASGRF2 IFNGR2 SLC43A2 B4GALT4 VPS16 HAS2 ZCWPW1 WWC1 TTC21A CHADL DOCK5 BNIP1 FZR1 GAL3ST1 GARIN1A SLC1A3 NEURL2 GREB1L CPN1 ADAM11 COL1A1 NKAIN4 FBXO42 ZBTB24 ITPKC SUV39H2 PDE1A SAP25 CX3CL1 RALGAPB KIF3A ACRV1 DPEP2 ORMDL2 FBLN2 PPARGC1A SLC26A2 LYST HSD17B6 MAN2B2 YWHAQ MYO15B RAB35 NEIL2 MTUS1 EFNB2 KIAA1586 FEZF2 MAGIX IER5L P2RY1 TRIM38 NHS CEP170 LHFPL5 TPST2 SPCS2 CYP19A1 GNAI3 SET REEP2 TSG101 AMZ2 SNAPC4 GPATCH2 GMCL1 COLEC11 B4GALT6 PCDHB13 SPAG8 DNAJC6 CDCA8 WDR59 PIGM P2RY6 TRAPPC5 STK32C RAB11FIP3 CR1 RIMKLB ANKRD9 SEC16B PTPN5 MND1 WDR82 SNX22 WDR81 SLC2A6 SLC5A5 CAPG TM2D2 ZNF471 IMPACT AFF3 SLC15A5 SOX9 DNAJB2 AEBP1 GABPA GEMIN5 GNG4 ZHX2 MAMDC4 VIM DNHD1 TDRD9 RNF32 IL1B COLEC12 VAPA KCNMB1 KLHDC9 CNTN5 JAM3 PCSK6 PXDN ZNF48 DCTN1 SYNPO2L CDHR3 PIWIL1 CSMD1 FAM151B TRIM23 EEF2K GPR27 NRAP ZNF804B ZNF772 SIK3 PDCD4 SYCE1 EEF1D TESC ACTB TSSC4 LIN37 RHEBL1 ZNF517 MOV10L1 GRK6 XPR1 TLR1 SYNGR2 FOXK1 MOSPD3 TGFBRAP1 C1QTNF3 ABI3 ARHGEF40 LSM4 PCDHB9 TUBA1C IRF7 XRCC6 ZNF133 DTX2 LRRFIP2 RET NFKBIE PGM2 CKLF ZNF385A PRLHR TSPAN15 ITGA7 ZFP90 BEND7 ZNF691 EIF4E1B PYDC1 MORC4 CA12 CDH4 RBM19 TAS1R1 UNC13A PSMG4 MANSC1 PSME2 SYT2 MAPK4 DAPK1 COL4A3 NUP210 PARP10 SLC12A7 IKBKE NEK10 GJA9 CROCC CTSS ZNF687 EGFR LZTS2 LGALS9 TOE1 RAB37 FZD8 CLIP3 CHST9 GRIN2C LCP2 PPARA FAR2 RALBP1 ABCG1 COL16A1 ABHD3 PPP4C INO80D DGKG KIF5A ZBTB41 RYR2 SIRAL2 ADIPOR2 LRRC41 DCAF16 GTF2IRD2 GNAO1 ATP1A3 CAPZA2 SAP18 HRK AP1B1 TRAF5 PTGR1 UEVLD AMPH MNAT1 DEF8 AKAP8L ZNF320 ERMAP PRSS48 CAMK2B DLL3 SPHK1 DDB2 CSF1R TBC1D22B F11 MKKS PAQR6 WNT2B MARVELD1 FBXO9 ANKRD46 VPS37B COL25A1 PLAUR VANGL2 RPP21 FABP3 TAGLN3 SLC35A2 SNCB AEBP2 F13A1 SLC17A9 FAM13C POLH SP1 PSMD12 PLCL2 TLE2 TMEM144 PSEN2 RBM12 GJC1 BGLAP CD7 MPDU1 EMID1 ALG1 CEP63 GPR83 BTG4 RNF175 RAB13 JRKL HSPH1 TMEM232 UBFD1 PRRT1 REEP1 ZNF667 MAP1B KCNH3 DENND4A HMGCS1 USP36 HS2ST1 JPH3 PRICKLE3 PTPN3 RS1 CLSTN1 PJA2 SLFN5 SLC40A1 DORIP1 PLCXD3 PDIK1L TSPAN13 MCF2L2 MARK3 GADD45A GLDN NDST1 DOCK1 GAB1 RBM34 SCD5 PACS1 SF3B4 APOC4 EBAG9 HOOK2 PTGIS SDC3 SLC38A7 GGNBP2 TLE4 ZNF544 HS6ST2 SCD RBFOX3 SOX17 GAL3ST2 DUSP26 ULK1 NOL10 RIN1 SHANK2 HTR2A ZFYVE16 IFITM2 WDR86 OLR1 DPT FBXW4 IL17RD DMXL2 ERCC1 CBLN2 ENOPH1 NME7 LTBP4 UBE2E1 VPS53 USP7 GPC1 ZNF141 QSOX2 ZNF311 ATP2A3 RUNX1T1 FBXL12 TTLL12 FRK POC1B TP53I11 RNF13 ITGB8 STX1A RGMA C1QB KIF12 TASP1 PPP1R16B WASF3 SNX17 GPD1 GSPT1 TEK TRIM56 RHEB UGCG LRRC55 IP6K3 NAB2 PLEKHB2 CACNA1D ZIC2 HAUS2 STRADB RGS10 PRKAR1A RCN3 CRTC3 COL13A1 FAM89B ARMC9 RAB15 ZNF518B KDM4B MGAT3 GTF3A USP19 MEX3D TSPAN14 MCM6 ADAMTS7 AGL EIF3J DOC2A SYNJ2 TTLL9 RASL10B TTC13 LZTS1 SATB1 TRPV2 VSTM2A HS6ST1 MAPK8 SERPINE1 FOXH1 NGFR LRRC40 ADAMTS3 MVK NAPEPLD SMG1 ANO6 TCTA MYCN EIF2S3 AQP7 DMKN DCTN2 BAMBI EPM2AIP1 ETV1 STUB1 PLEKHA4 IFT46 TARBP1 MTMR12 DNASE2 ANO8 ERBB3 GCLC LRRN2 PDE4A THUMPD1 PTK2B PROM1 ADCY5 AZU1 KIF4B ARHGEF10L DCTN5 BAIAP3 RNPEP CNN2 PAQR7 B3GAT2 NUP214 UCHL3 ZNF625 GARNL3 GALNS UBE2Q1 PRPSAP1 MEIS3 PTPRN CPLX1 SOX4 BHMT TMEM134 N4BP2 NAGLU ARF1 CMTM6 FPR3 CA10 AS3MT CBX3 SACK1F NASP ASPA CD68 NTRK2 COL9A2 HNRNPA0 C2CD2L MOV10 PPP1R1A CASQ1 SNRPD2 BRAP TRMT6 IPO5 SCN1B RXRG SNRNP70 DENND1C EIF3L MAPRE1 SHOC2 ARHGAP8 STRADA TRIM73 UBE2O ATP2B2 DGKA CAPN11 SLC39A14 SIRT6 DAB2 TFE3 GLIPR2 NR1D2 ADIPOR1 CYP21A2 DRC12 INPP5B CPNE7 HDDC2 CDR2L ANKS3 SYT9 TAF4B PUM2 PAWR GRINA PDIA3 TTC29 TRIM2 PEX10 CYP46A1 GDA NRN1 AGPAT2 SGCD PTDSS2 PDE1B PIP5K1A PCMTD2 HNRNPU DNAH5 TNFAIP2 TSPAN4 SLC46A1 SLC13A3 KCP CD72 TRAF3IP2 GRB2 SOX5 GCNT4 BCL11B SLC23A2 LDLRAD3 TSLIG1 ZNRF3 LHFPL4 RHBDL3 MAPK7 STARD13 RASGRP3 EPS15 FOXRED2 LDHAL6A CHRM3 ALMS1 TMTC1 STARD9 RNF157 ADAM33 CASP5 INPP5E PTGS1 HDAC3 PFKM KCNJ4 BIVM CCDC28A SORBS1 ARHGDIB NCOA6 RUMY4 LLGL1 CNPY2 PPP1R15B SKIC8 TNFRSF11B RSAD2 DGKI UBAC1 NADSYN1 RAB11FIP2 ZNF486 DPP9 FERMT3 SAMD15 ABHD1 NDOR1 CRMP1 CDK5R2 CACHD1 NPHP4 KCNK6 SLC12A8 GPR135 RARB L1CAM FGL2 GMPR2 SECISBP2L SEC14L5 TICAM2 ACAP3 LTBP3 ZNF410 RCL1 ORAI1 CHL1 EIF3B A2ML1 CCDC149 ADD2 ESRP1 CPE RIMS3 GNL2 FCHSD1 CCT3 GPC4 LRRN1 NWD1 ELN ANKRD12 RDH12 BOD1 FAM184A TIPE2 CEP164 ABCA2 DLG4 YAP1 RANBP6 CTSA WDR93 NOX5 THAP7 PRR3 DSTN EPB41 SLC22A23 ATAD2B ARL5C UCHL1 OXTR LSP1 KCNG1 CNPY3 PATZ1 CC2D1A LRIT3 LRSAM1 MFSD1 IL15RA SCARB1 PTPRG NBEA APBB1 IP6K2 CYTH1 BRD7 ZC3H6 GDF15 GGT1 HECTD2 PPP1CA DPCD HCFC1R1 TSPAN16 DNMT3B RAC1 IFT172 ARL4D CDC42EP3 PRR5 PSMB2 NME5 C1orf54 UBE2T MYO16 SACK1H TAC4 FCHO1 HUNK SUMF2 CMYA5 SGSM1 UBIAD1 EVI2A GABRA1 C5 ADAM28 METTL1 MEF2A FMN1 SLC22A15 ZDHHC12 EFNA3 BTG3 RABGAP1 TIPARP COPZ2 SCCPDH INPP5J SLA SERPINF1 DEAF1 TBC1D13 DFFB SNAI3 CAND2 KCNIP2 POLR2A OPCML MAP7 TRIM59 FEM1C DFFA TACC3 ZFYVE27 PUF60 CELA2A MBD1 DDX10 ELOVL3 RASA3 PSMD10 SMARCA4 DCHS2 CD226 PAFAH1B3 SREBF2 ANXA5 SRBD1 PTPRZ1 CEP78 ZIC1 U2AF1L4 SIRAL1 FRMPD4 CD4 RNASEL HSPA12A SGSM3 COPS8 TCF25 RNF208 RELT KCNK3 LGR4 SPPL3 GNAL GSTM3 ACAP2 PSEN1 CDH22 PKD1 ARF3 KCNJ11 MAFB INPP4B CNTNAP5 CDK12 GPR84 CACNG8 FSCN3 SPTBN5 FBXO39 NPAT TTC17 DICER1 SLC29A1 KDM5A LRPAP1 TUB APBA3 GRIN1 SMYD4 PALM3 RGS6 PPP2R2B IGFBP4 ZFR2 TNFRSF25 SPON1 CACNB2 AGAP9 RPP14 SLC15A2 TMEM59L SAMD8 SAMHD1 MEGF11 FDFT1 TRPC4 RALGDS PGBD1 ARL11 CMBL SDS ROBO2 SULT1A1 OCA2 DAG1 LPCAT1 ZC3H13 PPFIA4 TLR6 PPARG CCND3 ST6GAL1 NT5E PRKCE FMNL2 CKB PELI1 TNFRSF10B FEN1 ATXN7L2 SIAH1 BAALC CEP250 ZC3H14 LRFN4 ST3GAL6 ULK3 RAVER2 CSTPP1 NEGR1 MAGI3 ENOX1 C3orf22 PAIP2B RAB3IL1 FARSB SBDS IL1RAPL2 RPUSD2 MFSD11 ALKBH2 ZMIZ2 DNAJC12 CCDC78 TMEM222 ENTREP1 MYO6 GLI3 FARSA KCNQ1 PSMF1 ZNF575 ATP6V0C CIRBP SUPT3H TDRD1 TRIM41 KLHL5 NME2 MEPCE CHD5 BMP7 C14orf132 THAP9 GPCPD1 EPS8L2 NCKIPSD AGAP2 PRCD CELF2 ZNF282 CHRD PAK2 GSTM4 CADM1 SLC7A11 PPP1R11 STK3 CARD14 RGS5 GPR3 CADPS USP49 RAB4B PFN2 VEPH1 S1PR3 PEG3 KBTBD8 VEZT ST3GAL2 FYCO1 DAGLB TTC23L ARHGAP26 NXPH2 EIF5 RCCD1 VPS4B PTBP2 SPINK2 ATG10 DLX1 KNTC1 ZC3HC1 DOCK3 HTATSF1 STEAP1 GPR137 NLRP12 GBP3 FNBP1L FAM78B RBP7 PDCD6IP ANKRD44 EML2 DCTN3 GRM3 PSD2 PPP1R16A NRP2 GRB7 SRRM3 PIGS ANAPC16 ANKRD11 CSNK1E PDCD1LG2 UBAC2 SYTL5 USP32 HOMER2 WDR76 CCRL2 TTYH1 CCNC HNRNPH2 LRRC23 PCGF2 NELL1 STK24 HSP90AA1 DZIP1L CDR2 CHURC1 SRP68 RASAL1 AGER PFDN5 CD302 SEZ6L2 APOC1 GFAP JSRP1 KPNA2 KBTBD3 FAM76A EPHX1 UCK1 MED13L UTP14A TMEM231 GREM1 POLD1 JARID2 DLX5 SRCAP MXD4 PDLIM7 WDR18 TMCC3 SEC11A LILRB3 IFFO1 RFC2 PXK TSPAN8 CALCOCO1 LNX2 KCNQ5 A2M HAUS8 PLEKHG4B PTPRO HECW1 ATP6V0E1 RHOBTB2 RPN1 MGST2 ZNF786 BMP8A CLDN7 SLC2A14 EHBP1 RERE NCKAP5 MMP2 LMO7 YIPF5 POLR3A SLC4A10 ZC3H4 PPP3R1 TIGD5 MAP3K13 KLHL29 UPP2 SYBU APBB1IP TMEM150C NR0B1 NTSR1 KIF22 PIK3AP1 TMEM59 ATP6V1D AKAP7 LGI1 HYOU1 ZNF697 MYL6 CSNK1G2 KLHL25 ADAM32 TAF6 MBOAT1 ATP8A1 HPS5 ZNF621 ACYP2 BCL11A ENHO ATG5 UBE2E2 AQP5 GSG1L FLI1 PGLS MYT1L FOXF2 MAPKBP1 EIF4B CXCL14 FABP7 HSD11B2 CA14 SPPL2B APOL2 CCDC15 TMEM220 CBX5 PAFAH2 TBC1D17 DYNC1I1 FAM194C TRPS1 GALNT3 C14orf93 NLGN2 TRIOBP LRRC2 FLNB CKS2 TXNDC16 UFSP2 CELF5 NLRP2 CD58 CD180 LZIC MS4A4A ATXN7L1 CELF1 HGF TMEM26 EDEM3 DNAJB12 SMPD2 PILRB GTF3C3 CDC50A WNT2 SPAG7 ZNF397 VPS8 STK11 HK2 STX16 TPCN1 RSPRY1 GNB1 PAQR4 LUC7L MGAT5B RASSF7 JUP ANGEL1 CDK2AP1 STRBP TMEM176B UBE2D2 KDM2B XKR4 GPR132 HIPK3 PREP RHOD ING1 DRD4 IGSF11 KIDINS220 PDLIM4 ELMO1 PLS3 PROCA1 SCUBE2 SSTR2 KCNJ13 DDN RGS7BP GRM7 ATXN1 SLC1A6 MDGA1 ALCAM ATP6V0A4 ECD OR14I1 LMO1 CTU2 TMCC2 HSD11B1 DOCK11 DACT1 PPT1 CABP1 TRIM3 FRMD5 CKAP4 TEX101 NAA40 CCND1 ZNF75A PDZRN3 THY1 TPPP3 CD46 TCF20 TRAF3 ZDHHC8 RABGGTA GATAD2B SPI1 GSS HECTD3 C8orf34 SYN2 NOXA1 CKAP2L MATN4 VAPB PTGIR ZSCAN5A POLD4 PLEKHO1 SERPINI1 KIF25 GAN TANK TAC1 SDC2 NRSN2 DLEU7 TNRC6A SLC30A10 CNTN4 KIFC2 FKTN SPOP REV3L RDX ZFP36L1 STAU1 ZFX PIK3CD GAPDH CRK MTF2 FAM184B EI24 FAM171A2 STARD10 PSPN ZRSR2 FERMT1 DDB1 ZNF30 RNF167 SPATS2L PPIL6 SLC39A13 CDC42EP4 GRAMD1A NFYA SMARCC2 KCTD20 ENG CARD8 ZNF143 LGI3 CEP350 NRIP2 RPGRIP1L DDX60 IL1RAP GNRH2 SUSD3 ABCC4 CIMIP5 KLF11 MMP16 SHROOM1 DRD1 TRAPPC10 ZNF777 MED10 DAPL1 PDE9A TBCD RALGPS2 AMBRA1 KHDC1 TGFB2 PPP3CA AMIGO1 SGMS1 PARP3 CLEC2D PPP4R2 UBE2L3 DENND2A SLC22A25 HTRA4 NAA38 NECAP2 SLC16A5 FZD7 SH3BP5 MBD3 ARHGEF2 C21orf91 DOK7 GALNT7 FAU NCKAP1L B4GALT3 PSMD2 ELK3 EYA2 CYP7B1 CDKL5 FBXW5 ENTREP2 MDFI MFGE8 MAPK1 TOX3 FBLN7 SENP1 NUP62 CLCF1 RAB33A PPP1R3C AKTIP AASDHPPT KLHDC8A PPP1R3B TMTC4 LMTK3 MYOM1 RECQL5 PCDHGA1 USP3 FSTL5 UNC13D LYPD6B ZNF678 FBXO36 KCNE3 CALHM1 C2orf72 PSRC1 RNF26 EIF4A1 ZEB2 MADD LINGO2 TIMP3 SLC29A3 FOXN2 SEL1L3 SPATA4 SV2B LCMT1 FCER1G TNIP2 FBXO31 CSE1L SLC27A5 NME1 ARF6 PRRT3 CA8 PPP1R7 TPP2 CCNT1 HORMAD2 ATE1 GOLGA8B TGFBR2 KIF18B AKR1E2 ANO3 CARNS1 GNAI1 MAP1S ARHGAP30 GDPD5 CCDC6 SPATA13 KIF2C NR4A2 PDE6B DPP7 LBH HFE PHPT1 GALR1 MTMR6 ANKFN1 NGF SHC2 TSPYL4 FMNL3 COL27A1 BEGAIN CACNG2 FRMD8 TMEM44 DCUN1D2 STK32B FRMD6 FBXO27 GLRX CCL27 CEP15 SYT16 RTBDN ZC3HAV1 SYNGR1 ARFIP2 BCL2L15 IQSEC3 FNDC5 TOPBP1 STX18 PCP4L1 AGGF1 POU2F1 MPDZ FAM135B TRIM21 MFAP3L KCNN4 ZBTB7B SNAP25 PRDM16 ATF3 KIF3B VSTM2B ZEB1 CACNG3 DCAF4 CHMP6 MON1A DYNLL1 AP3S2 TNPO3 MMP21 PLP1 DNM1 MADCAM1 USP42 QRICH1 WDR6 UBXN6 PNMT MED30 DOCK10 LGALS1 MSI2 GOPC GPR107 TNS3 FBXL19 DCDC2 CDYL2 KCNC4 ADORA3 TSPAN1 EPSTI1 CDK5R1 FADS6 MT1F PPL HCST FZD3 SCG3 WWOX CTXN3 TFCP2 ABCA12 ENTPD5 GABRB3 DRC4 FGFR3 NAA16 AK5 RIT1 PCGF5 ZNF521 PCLO ABCA4 EIF1AD GDNF ZCCHC10 LIAT1 SRSF12 MTNAP1 RNF10 ARHGAP39 NOC4L ARHGEF19 NAV3 WDSUB1 C1orf162 GTF2F1 PLEKHA7 TLN1 KLHL3 TOP3B GLI2 SMYD2 C3orf70 PSMG1 RAPGEF4 UBE2K SETD3 KCNS2 ARHGDIA ADAMTS10 CDK17 CSMD3 HUS1 RB1 USP46 AGBL2 ITIH4 TMOD2 CNRIP1 SCRN2 ORMDL3 FZD4 NUDT16L1 RNF125 VPS28 ARRDC5 MMP17 STXBP2 WDR83 CRYAB CXXC1 FLT1 DSCAM GZF1 WDR5 P2RX7 KCTD15 FILIP1 SLC22A10 SMTN CCKBR PLCG1 CEBPD NKAIN3 ELOVL5 TRPV1 CCDC150 EXTL1 NF1 PHACTR1 CCT8 SLC26A9 RAB9A TRIM54 NGDN MTR POLN POLR3B TFDP1 NDRG2 LSS LY75 ATAD2 TLCD1 RIPPLY2 NUDT16 FAM107B NSMCE2 BAG4 TIAM1 SSX2IP FIG4 GRHL1 ZNF280D SLC38A12 PON3 HGSNAT PIK3R1 DYSF SNURF DAZAP2 SLC30A3 STK36 CHRDL1 USP47 ENPP6 TBL3 PWWP2B PBX4 PLA2G15 ADAMTS1 STIL PCDHB5 INTU METTL3 PTN MYOT WFDC3 ZNF706 PAAF1 TIGD4 CIDEA HCRT INA IFT81 PKD2L2 ITGA2 PTGDS SRPK2 SERPINF2 COLEC10 SIRPB2 DNAL4 NUFIP2 CUTA EIF6 VSIG1 FBXO44 ASPHD2 DENND4B HDAC10 NANOG NEFM ARHGEF12 WAC SHISA5 TGFBR3 ZNF235 ADAM17 PARP8 TMC8 AHCYL2 ITPR2 DNAJC14 AFTPH UBN1 ESR1 B4GALNT3 RFX1 BICD2 ID1 SPACDR MAN2A2 POP4 IZUMO1 FAM149A KCNK1 LYPD1 ADISSP ARPC1A ATP2B1 LGR6 NPAS1 TREH RECK NCAPG2 FADS1 HSF5 KCNQ2 EML3 ATP6V0E2 AP2B1 CAMK1G SLC41A3 ANKRD13B ADCY2 ADCY1 TTC1 NUP43 GPR88 TECPR2 LRRC8D TBL2 BHLHE22 LGALS3 PSMA2 MT1E ZNF627 LPAR6 CHMP7 RPGRIP1 RNF130 ARSG RUVBL2 RASSF4 SOX10 NUDT15 PCDHAC1 TMEM39B HIPK2 INTS1 CDC34 ITGA6 SRRD DCAF8 NFASC CORO1C IQUB THOC7 PIGQ SLC30A4 NACC2 PYY IFI30 LRGUK TAF1B SYDE2 EXPH5 P4HA3 EPHB6 RFX3 DGKE COL4A1 KIF1C TMEM67 CALCR RNASEH2C KIF21B MAP4K2 MNS1 CCDC47 CINP PGAP2 SRP14 CD82 FOXJ2 KCNMB4 NRP1 ACOT12 C12orf76 GABRG2 NOL4 PRPF6 MRI1 PRPF8 ATP1B2 TCTN3 ZNF79 PCDH7 ALPK3 PPP3CB ARG1 PLEKHA1 ZNF721 CCDC25 UBASH3B CTSH KCNN1 ST7 RABAC1 TMED3 MPG LSM7 SRSF2 PELI2 MBTPS1 CHODL SEMA3A ZNF195 EPHA3 CLTC MX2 C5orf47 PIKFYVE GAL3ST4 PARP9 TMIGD2 PDE6A PFKFB4 SPMIP8 TSHR EML4 ARHGAP23 MAST4 LRFN3 ZNF562 OAF VPS35 PLEKHJ1 RAD50 SYTL2 PTAR1 CAPN3 MVD ZSWIM6 SSBP3 TSC2 IL34 TRPV4 SLC7A2 SNRNP35

Column: media-4.xlsx-Random_Subsets-Set_2
Genes (2276): RIPK3 FAM193B ALG9 VAPB SIAH1 DEPDC5 RPN1 EML4 NCAM1 KCNH3 MID1 FANCL TFAP2C ANAPC5 SPDEF KCNK1 HTR3E GOSR1 ANG GRK6 RGS19 GPR35 VCL TLK1 TWIST2 OCM DUSP2 CATSPER2 ATP10A KCNK4 WDR27 TRIM38 FSTL5 POLD2 ZNF382 RIMKLB DHRS4L2 CTNND2 PGD ADAM33 CHSY3 CALM3 PTPN9 RIBC2 GNG4 GMPPA HIPK2 CLDN1 BBS2 ACAP3 STMN4 SLC11A1 MPP4 PTCH1 IRGM BRCA1 NEK9 DIRAS3 THAP3 LAIR1 TULP3 C5orf34 CD8A RASAL3 QRFPR GSN TAOK3 LRTOMT TAGAP ACTN1 SYT7 BEND6 HCFC1 KCNA1 PIERCE1 SNAP91 CARD14 HSPBP1 STX1B IGFBP5 HRAS PCSK2 MYO18A PPP3CA KCNAB3 ARG1 HNF4A ALDH16A1 MAP1LC3A SYCE1 PACSIN2 HIF1A DDB1 BUD31 LGALS4 CNGB1 CHST1 TMEM170B SUV39H2 ABHD6 TSLIG1 ZDHHC9 CFAP96 MAGI1 FBN3 PLEKHH3 PCDH19 CHKB GMFG RTBDN KCNJ10 KIF7 ZNF346 RIN3 ABI3 RCBTB2 GIGYF2 ETV6 S100A1 ARFGEF2 MTRR PPIB SH2B2 CTU2 PCDHGC3 YPEL2 UIMC1 CUBN LRTM2 OLFML2A PLCL2 TMEM109 ANXA11 TNFAIP3 PRKCZ MPPED2 KCTD20 GANAB PLCB4 ADCY1 GDPD5 KTN1 CACNA1F IPO13 PDS5B NIP7 NAA16 NMT2 GNG2 MYLK4 NRN1 LZTS1 RWDD2B CSNK2A2 SYNPO2 LGR5 PBX4 MLC1 SERPINE2 EPHB1 KCNC3 ZNF619 HERPUD2 SIDT1 DPH1 PLEKHM1 LY6E SERPINI1 NTSR2 AANAT USP5 KCNB1 KLHL17 CGNL1 RGL2 CLIP1 IMP4 NTRK1 NR6A1 TOP6BL MAP3K9 NFE2L2 NACC1 CLIP2 LIMA1 ANKRD36 STAMBP ATG4C GMIP CHEK2 TMEM86A CHRNA4 RRP8 ZNF30 EIF4B PRICKLE1 NEDD1 FAM81A LMAN2 MBTPS1 CNPY3 PANK1 BDP1 ANAPC1 ESRRA NHLRC2 ACTL6A NPAT SSTR3 SUSD4 MATCAP2 YPEL3 DAZAP2 ELL C1orf198 SCIN ANKRD35 ENSA HACE1 RLIG1 ERBB4 GSTO1 ZFHX4 DOCK5 RELT ARF6 PIK3R5 RASSF2 MSI1 ORMDL2 CD300A ACAN DHX32 FBXL13 MYL12B UCK1 GNB4 RNASEL NRSN1 USP35 SERPINI2 MAPK3 CA10 FBXW12 IGSF3 RGS8 IRS1 SMOX LTA4H UBE2Q2 MCHR2 STK32B SORCS2 NCOA5 DDX1 NME5 TGOLN2 PEX6 SNCB PDLIM2 PLOD2 CSPG4 IGFBP3 ADAM11 KDM5C BST2 IFT52 FHOD1 NEDD9 FAM171A1 TGFBRAP1 TFG GGCT SYNC RBM23 ZNF75A ERLIN1 CORO1A FRMPD4 ARPC3 EPM2AIP1 MAPRE2 PM20D2 CTXN2 NFAM1 PHYHIPL ATP1B2 ZNF706 DPY19L1 C11orf68 SNUPN SLC15A4 NFIC PSD EFCAB5 CUX2 LPAR2 ZBTB37 ZNF655 MYO9A FGF9 BHLHE22 ANKRD24 PDXP PPP2R1B STXBP2 ZNF143 UCHL5 GYG2 TFCP2 CDC34 DALRD3 ARRDC1 RHBDD3 ZNRF3 SOX13 DAAM1 CCDC134 HTATSF1 ASGR1 PAK1 KIF1B RNF128 MCAM STAT4 CHIC2 GRID1 IQCK EIF5 ANTXR1 IFI27L1 NEUROD1 FUT8 CPM REP15 KLHL32 RYR2 IP6K1 NUP98 AP3M1 TRIM21 PBX3 RBM12 SFSWAP NXNL2 PLSCR2 DKK2 ATG13 ASB8 RASAL2 ZNF555 CNR1 ST7 HEATR4 BTG4 CRHBP SYTL3 KIAA0513 CPEB3 RNF222 PACSIN1 GYPC TMED9 AMDHD2 DNAJB9 CCNY SMARCE1 LRP5 COPS2 CUL9 NDST2 PNO1 MLLT11 NOX4 BIN2 SPRY2 SH3YL1 PCDHGA3 PDE8A IPO5 SCAMP1 GRB2 SPTBN5 RAD23A CD47 DNAJB12 CMBL ARRDC3 EED TYW3 PHLDB2 CBFA2T3 RASSF1 POLR3G E2F3 PPM1B PGAM1 NUCB2 PCDHB13 BTBD6 LMO4 PHC1 UBE2S TM9SF1 RAB11FIP2 IFT172 EHD2 FOXG1 DLG1 RAB1A ARHGEF1 SCRN2 CHRM5 DSCC1 HAUS2 SLC12A2 MST1R TSC2 SAMD13 LINGO1 GCLM LRRC41 STIM1 RPTOR PHF3 GBP7 SEZ6L REEP1 TMEM156 LMTK2 CBX6 CRTC3 LNX1 TRIM59 FUBP1 RNF41 ARHGAP42 FUS NRCAM GPRC5C TNFAIP2 PTTG1IP TNFSF13 ZNF541 SMPD2 CYB5D1 DMKN ZDHHC11 HDDC2 CYP7B1 PIK3C2B CFB ATG16L2 RNF19B TYW1 NEIL2 CTNNA3 ANKS1B CHD9 FRA10AC1 TTC21A ZNF611 DCST2 SPOCK3 TMEM106B CBX5 GPATCH8 PLK2 CD302 NCKIPSD METTL6 ELMO2 PPP1R8 CYP4A11 KCNJ2 COPS3 B4GALNT4 CACNA1H GPSM2 ZNF160 FGFR1 PPP2R5D COMMD3 PNMA6A OSBP2 PAPOLB CASKIN1 TRABD SP2 TBC1D24 ZNF513 ZNF652 ALPK1 TSPAN8 AP1M1 RUMY2 JOSD1 DPF1 DTNBP1 C3orf70 LRRTM1 SVOPL FOXJ2 RGS3 PSMB2 GFOD2 PRR16 WNT10B FAM184B RANBP1 SPATA4 DAG1 ANKS3 CHIT1 PRPF6 ARHGAP23 SH3BP5 SYNGR1 SAMD10 INTS4 DDX41 NEK6 HTR2A PPIA AHSG GTF2H3 VEGFA JSRP1 TLE3 ENAH CPSF4L HSBP1 ZNF664 OSGEP TACC2 EML2 ETF1 ARRDC5 GUCY1A2 SLC8A2 SLC45A4 ARHGAP22 SLC6A11 PDIA6 CPNE6 PSTPIP2 MFAP3L FZD4 HDDC3 ZNF536 GALE ARHGEF6 MAP1LC3B ATP2B2 PRR3 IL17RA TMEM132B MOV10 PPA1 RFWD3 SDR9C7 TPD52L2 GARIN1A NUMBL DYM SH3GL2 MEAF6 PRUNE2 C1orf174 AP2S1 LRRC8A TXNIP CCDC159 ZNF846 AP3D1 LMBRD2 RAI2 INPPL1 PXK PLCB2 NEK2 GALNT8 PAK6 CAMKV EIF1AD B4GALT1 PTGR1 PARP9 TRPV2 ARPC5L FARSB CALCOCO1 MUS81 OSTM1 HEYL HOMER3 SEMA3B PPP1CC PHIP FZD2 SLC38A12 MSL2 MBOAT2 RBFOX2 FBXW7 DDX51 KIF3C RPE65 ERAP1 PTDSS2 TLN2 TTC7A CD70 GPRASP1 MAK ETV1 AK5 NKD1 ABHD14A RALYL STK32A PRPF40B RAD50 FPR3 PLIN3 SH3BGR TULP2 CDK3 FEM1C PHLPP1 TLR7 MON1A FAM47E SLC48A1 CADM1 S1PR5 STAC2 AKNA RYR3 CARD9 GMNN OPRL1 VPS26B ARPC5 CCND2 LFNG MAP3K10 RASA3 POPDC2 PSMF1 ADAMTS10 SUPT7L FAM89B NSMCE4A COL4A4 ITGA9 LMF1 PRCP GALNT10 IL34 SLC44A2 SUGT1 NFIB GRINA NCKAP1L RAB6A EHD1 UCK2 GPR37 PCIF1 GCH1 IL17RC CEACAM21 RTN2 LPCAT1 DDIT4 PABPC1L2A ATP13A3 SSU72 NEDD4L ARHGAP21 ZNF385B TMTC3 PAX7 ZNF148 NOTCH1 JDP2 CANX LYST GRIN2B ZSWIM3 KDELR3 REXO4 MPI SCN8A PIWIL1 PDIA5 SLC9A1 C2 RAB3A NUP85 PPP1R3A AKAP5 FLVCR2 FHAD1 ADAM28 KIF18B THSD1 CCDC92 CLEC4A ZRSR2 B3GALT5 CD58 RGS9 PRICKLE2 PDIA2 POLE3 GRM2 SLC6A9 FILIP1L ADAMTS6 CHRD TMOD3 DNAJC22 RNF185 PPM1H SALL1 ERGIC1 DCP1B GAS2L1 TNPO2 CHRDL1 HMGA1 APOL3 IFIT5 MED30 TDO2 KY CMYA5 ZNF282 DNMT1 BFSP1 AMIGO1 GPR108 TIPE1 SHH TRMT112 LRRC1 DDIT3 FBXL22 PAK2 RNF146 N4BP2 ZNF589 GNAI2 CAMKK1 TSHZ1 DBNDD2 THAP5 JPH1 ITGA2B THRB IGSF9B ENTREP2 USP3 FBXO42 SEC22C LILRB2 DDX10 GNA13 ZBTB43 SHC1 WNT7B PTN SLC6A1 TLE1 IRGQ ZNF772 KCNJ3 LCP1 TTC5 TNFRSF10B SLC31A2 KLHL24 CRB1 PDCD5 SLC18A1 ARHGAP32 DACT3 HEXB ST8SIA3 THAP8 AMH PPT1 HCRT ST8SIA5 ENPP6 CREB3L1 COL5A2 SHOC2 GRAMD1C LCAT NBPF1 MFSD11 MFSD6 PLA2G4A DAAM2 CTBP2 PCYOX1L TMEM106A LYL1 MYOF SCN3B PCDHB12 LTBP2 NFKBID HAPLN2 PPP4R2 SV2A ATAD2B ZNF677 CTSZ PHC3 MALT1 SMO VPS8 ARV1 ATP8A2 RIMKLA INTS5 NINJ1 STOML1 FXYD2 WDR86 PCYOX1 CHMP4A SYTL5 INPP5D SLC26A2 FBXO9 CRELD1 COL25A1 AXL TRMT11 CIDEB PDE3A TFE3 PPP2R5A SLC4A5 GTF2F1 BRI3BP RGS20 RAP2B CLEC12A SACS GABRB1 SLC15A2 LRFN1 SNX32 LRRC17 PRMT8 SLC38A10 CAPRIN2 CACNA2D1 EXT1 HDAC10 DLG5 FAM161A GIPC2 SNAP47 ZNF341 FAM3B THRA TRIM29 FNBP1 RCCD1 ZFP90 FNBP1L TBL1XR1 DHCR24 ZNF276 HCST SNTB2 DDOST ATP2C1 COL8A2 LSAMP PITPNM1 TAF2 DIRAS1 KCNJ4 FADS2 CHST7 ACAP1 CRHR2 IRF9 CDH19 RUVBL2 PLCD3 PSIP1 SIK3 SPAG9 PCGF5 ZNF708 SCYL1 HIVEP1 ATP1A3 NTN4 TASP1 PMS1 CCDC88A SLC17A5 BAALC MICAL2 THAP7 SNX1 ASAP2 MAP4K1 MAZ TRPV4 STYK1 NF1 CD99L2 DPH3 CNIH4 PMP22 BCL11A CIT SYTL2 KSR1 ROM1 WRNIP1 YBX2 PRRX1 ISG20L2 VANGL2 CLU MPP7 GMCL1 GPCPD1 RAP1GAP SLC37A1 C21orf91 RTF1 IZUMO4 NUTF2 ADK DDX54 CPNE9 FGF14 PDE4C DYSF ENDOU GMFB ZSCAN30 KIF22 NID1 DGKB ATP9A IKZF2 DPYSL2 ARMC7 SOX5 KPNA3 PHF21B SLC30A10 ZNF506 DDX6 CAB39 GNB1 TMEM39B CLIC1 TSEN15 NPNT GLDN XKR8 RHOF MOXD1 TRPT1 UBE2B CAMK4 LAMC1 LILRB1 LRRC20 MANF COL1A1 EPB41L3 PTGR2 ACVR2A IFFO1 ZNF304 PARP12 SURF6 IL6R PIGN TGDS BOC FCGRT ARHGEF2 GFAP HNRNPH1 CPEB1 C1D RHOG RFFL ESR1 AGAP3 SMS LPIN1 APOC1 NADSYN1 ASRGL1 DNAJB13 IGFN1 ATP1A1 CLEC2L AMOTL2 PPP2R5C HMGCLL1 TNIP1 NFXL1 PRKD3 CPXM1 BTBD2 MAMDC4 TRPM4 UPP2 BTD COL9A3 S100A16 EI24 CMTM7 DYNLRB2 KCTD18 SPPL3 SERPINE1 SSH2 ORAI2 BAZ1B TXNL4A FAT2 TRDMT1 PPP1R13B POP5 ST3GAL4 NFATC4 CBL HNRNPM PTAR1 PFDN4 POFUT1 PPP2R2A DGKZ GNS APLNR CCDC34 MYO15B GJB6 PIP4K2B PDGFC NFASC ZC3H6 CRLF1 NOL4 CLUL1 CIMIP5 HRH1 CALR SYT16 GLMN MYL6B HMG20B MPP3 PDCD4 STAT2 NECAB3 SLC39A4 SPOP SLC5A11 GNRH2 ERRFI1 PARP16 TBC1D4 CIDEA KLHL35 DPYSL3 SPATC1 NR1D2 CERKL SLC1A6 TMEM26 THBS2 ZNF654 KLHL8 PNKP CCDC107 FRMD3 APPBP2 AUTS2 PIGC WDR49 ZNF557 SPTBN4 ILF3 CCBE1 DRD1 RAPGEF4 SPATA3 RFX5 SIPA1 NTNG2 CD300LF TMEM229A USH1C STARD5 ZBP1 FZD3 CDC42BPB OXTR ABTB3 DDX19B ELOVL3 SLC1A3 EEF2 SH3GL3 SEMA4B INPP5J TMEM144 CABP1 MX2 PEG3 PLEKHG5 EPHA6 NPL ZNF281 CHST11 ZNF410 EIF3L PIGZ SNRPD1 WNT2B PCF11 LIX1L CBX3 POMGNT1 HIPK4 POLM SGTB EFCAB10 TECPR2 RHBDL1 ITPKB ZFP36 KIAA1671 POLR3F FOXK1 FPR1 ENPP5 MPG OSR1 FARP1 CADPS CYP46A1 RAB40C KLF16 URGCP STK36 MBD1 ZFYVE16 LRRN2 LIAT1 ALCAM PRPF39 FARP2 ULK4 STON2 B3GALT6 SREBF1 STARD8 CA8 CACYBP RGS4 PDGFRL SCAI NSD1 PHLDB1 DCTN3 TUBGCP4 SHC2 SLC14A2 SECTM1 PI4KB RAB33A TMBIM4 TACC1 CDH22 DPF2 HS6ST3 NAGLU CDH9 ABCA8 MCTP1 LIG1 RECQL5 IL1RAP MTA3 WNT7A PIK3R1 CAMLG TRMT6 ESYT3 GARIN5A PIGF PLA2G4C SRGAP1 VHL RNF32 SLC29A2 CLDN11 UGGT1 DIP2C AGBL1 LHX2 F3 FAM3C HNRNPH2 NOS2 MOSPD2 HSPB3 CYTH1 SAV1 TNFRSF18 PRC1 HECW1 ACTN4 RNASE6 TRIL PCDHB9 NACA WDR5 CLIP3 STARD9 CAMK2B CTNND1 FNBP4 RASGEF1A RHCG PLEKHG2 CHST9 LLGL1 AIF1L BLTP3B INTS10 SLC4A3 NDRG1 ROPN1L SERTAD2 DOCK11 KHSRP CHMP7 IRAK2 CPSF7 ADAMTS14 AKR7A3 ASB15 MNT RELL2 TPM4 PTOV1 GAL3ST2 CAPN13 MCF2L ZNF521 CDH2 PRMT5 PIGM IER5L EMB CDK5RAP2 SAMD4A IRF8 SUGP1 PPP4R4 RNF157 SEZ6L2 ATXN1 SLC39A10 RAVER2 PSEN2 MSH4 EML5 TUBA8 MYL6 SHPK CTSA SYNJ2 DDX60 QPCTL C2CD2L PLAT DNAJC12 ZNF787 ORC6 KLHDC9 LPGAT1 CDH20 WFDC3 SUMO2 SHANK2 CAMTA2 APLP1 PAIP2B FADS3 MAN1A1 C3orf38 NCDN ANGPTL6 HSD17B7 ACOT12 LZTFL1 IL13RA1 RACGAP1 FBXO17 CRYGA COPE ZNF205 CENPN MICALL1 GABBR1 MYO9B RHEBL1 MED29 ADAM22 FAHD2B RNF216 ACTN2 ELMOD3 TPRA1 ZNF365 SEC11A TP53RK IRAK1 LOXHD1 TAF6 CALY KIF5A APBB1IP TAF1B LAMB3 FAM53C SYNCRIP NRXN1 CACNB1 FOXO1 FGFR3 FERRY3 ANKRD26 GAB2 MSX2 MGRN1 WASF3 WDR82 ZNF416 NR3C2 LRRFIP2 RAC1 PSMB5 PLXDC1 UBE3A DEDD2 GEMIN6 UFSP2 CCDC68 ARL6IP5 TTYH2 CD69 POLR1C FBXO41 ST3GAL3 ZBTB8A SF3A3 RFC3 FEZF2 PTK7 ADAP2 PPP1R16B RAPGEF1 ALKBH5 PIGP ATF5 CDK5R1 PRKRA C12orf42 ANKRD54 ITM2B OPHN1 TTC27 COMMD7 SMG6 CARD11 ATP11C APBA2 C11orf71 GJC1 GRIA3 UBA52 PANK4 ZC3H13 ATG9A DSG2 PLEKHA5 PACRG MBOAT7 SLC38A6 TRPV3 STAU2 DIO2 RFX3 BCAP29 ARHGAP33 UTRN DERL1 SLCO1A2 KIF1C KCTD1 XAF1 GNA14 IL19 HCN3 PALM TRUB1 LAMA4 CYB5R2 GNG13 SS18L2 XPO6 TRAPPC10 YWHAQ CD244 DPEP2 CD68 OGFR RTN4RL2 TMEM125 NINJ2 MARK3 ARHGDIB QKI ARFRP1 BCL7A ST6GAL2 PKN2 NCOR2 PSORS1C1 MSL1 CABYR NR0B1 TMEM161A SLC17A6 C5 TREH WASF1 FAM76A GLI2 MAP3K1 DHRS3 AMPD3 REDIC1 NIPAL3 FAM90A1 LRIG1 NDST3 SPECC1 USP21 TYRO3 NECAB2 NEFH LZTS2 NISCH GNG7 EEA1 ENHO AHSA1 IFT54 SLC24A3 RGL3 MAGEF1 UBE2D4 FICD SLC35F4 NCAM2 F11 SPATA7 NDFIP2 ZNF804B AGBL5 SIK2 RAPGEFL1 TIAM1 PSME4 MORC2 KCNA5 KCNT1 ANP32E AJAP1 NOS1 KCTD16 LMO7 SRRM1 LCA5L CRYBB2 SRXN1 TOM1 DAZAP1 JMJD4 SOX30 TMEM60 FBXL3 NPTN MASTL DCLK1 NCAN TRIO RCN1 BCAS1 RNF14 KLHDC4 RNF175 RRP1 BLOC1S2 TPPP FAM153A ARHGAP31 CCL28 B4GALT4 ARL3 ISY1 TMTC1 NUDT15 RAB3IL1 SLC39A11 GLRX3 SLC8A1 NRG4 ANKFY1 PALM3 ZBTB41 ZDHHC22 TMEM170A IQCE SPTB ACER3 STK11IP SPINT1 FUT9 INCENP PPFIA1 SEC22A RAB9A CHPF SMAD3 BCL2L15 MICALL2 C1orf87 QSER1 MMP28 KRCC1 A1BG NCEH1 DBH HIP1 MCM7 PRRT2 GDI2 WFDC1 LARP1 ST18 PPIP5K1 CCT7 SECISBP2 PPP1R2 MCRS1 DOCK10 ZCCHC24 PRKAR1B IFT46 MAF1 XKR4 ANK3 VAMP2 RORB ARRDC2 CLN5 SIL1 NUP43 UHRF2 SERINC3 CA14 MAPK12 NCALD MIER3 KDM5A DECR2 MFSD1 SACK1H ZNF609 AHR TEAD1 SLC30A4 DET1 PPFIA2 CSNK1G2 NEURL2 RFTN1 WDR6 GOLGA8B POLD1 PTPRA PAPLN OTOA CEP57L1 PAFAH1B2 CD276 RAB37 KCNH6 CEP170 SGPP2 CCDC3 GPR19 AGPAT3 SLC17A9 CSPG5 P4HA2 PCMTD1 AP2A2 RAD9B CUX1 ZNF765 HSD3B7 C17orf75 FBXL8 SMAD1 CDCA7L MBP SERPIND1 FAM78B SLC7A11 RAB5B ARHGEF26 TSN PEMT PGCKA1 FBP1 RNF4 CCDC15 KCNJ13 GBGT1 UPF1 PSMB7 FZD10 VWA1 GPATCH4 EFEMP1 ZNF233 PAN3 ZNF665 CCDC120 CDK19 ADORA3 LTC4S P4HA3 MARVELD1 ARHGAP20 CCDC12 RNF148 SLC15A3 EFHC2 NDRG4 FBRSL1 TULP4 FKRP NACAD PGPEP1 CCDC57 OLFM1 LRRC8D SMYD2 CBR1 IRF2BP2 AGA PCP4L1 AGER CPNE4 TP53I13 HSPA1B FILIP1 MAFB KRT5 HFE SLC75A1 CDC42EP3 FOXM1 PRRT3 NELL1 IKBKE ANKHD1 NTNG1 ITSN2 ALOX5 CLDN5 SDCCAG8 ITGA11 KIF3A CACNA1S CHLSN SAP18 TYW2 THRAP3 KIAA1549 CORO7 CHD7 RBM17 CCDC74B NPAS3 FDFT1 TEKT5 NRXN3 RIC8A SPDYE1 AIDA SAMHD1 PROM1 EFTUD2 PMF1 GJA9 PCGF6 MLST8 STK33 POU2F1 FYCO1 DGKI GLP2R HDAC1 GPC4 ADAM8 SLC5A5 NCOA6 ABCC9 GDPD2 EMX1 GPR22 CDKN2D FBXO44 CBFB DYNC1I2 LGMN KCNA3 F2R SGK2 RHOBTB3 KLHDC8B GNLY CHGA GPR34 VPS4B INPP4B POMT1 SLC4A8 SSPN CASP4 HNRNPL CD4 FAM171A2 PACS1 DPP4 RYK CASP7 UBL7 SAFB2 TXLNA PCSK6 AP1G2 TCF20 PFN2 VPS33B REPS1 CELA2A TAGLN GAD2 ORC3 NT5C2 HCRTR1 GPKOW RBM8A CPN1 PLEKHO2 CBLN4 UBE2V1 CDC14A TSC22D4 ABCG8 CFAP68 CLSTN1 ABCA2 CTSS SLC22A15 CDKL3 EFNA1 LMBRD1 SORT1 FAM107A ABCC10 CAPN3 TPRG1L CCNYL1 NDE1 DDAH1 CD180 PPARGC1B CES5A BCL11B NXN MAP1S RANBP9 HAUS3 ERN1 FAM180B SEC14L1 RSBN1 ALDOC GPR84 POLR1E BMPR1A PWWP2A AXIN1 EYA1 SYNJ1 SYT9 PRR11 KCNS1 HDAC9 SFTPC ASB2 CLMB NXPH3 PRKCQ CHAC1 PSMD1 SNRNP25 ADCYAP1 CCL27 FAR1 DTNA TMEM150C FRK PES1 CBLL1 HMGN2 ITGA3 SLC23A2 STAT6 ST3GAL5 ZNF77 KCNK9 ARHGEF25 JPH3 S1PR3 RELL1 ROCK2 DEPDC7 ASPHD2 SGK1 ZFYVE21 CD46 PGBD1 DCDC2 MESP1 ELAVL3 C14orf132 CCDC43 MAPK1 DIAPH3 GPR12 RGS6 SLC24A4 KCNJ12 ITPR2 CMTM3 OR14I1 CAST DCAF15 TUBGCP2 MAP2 TMC7 ARHGAP12 CHST8 ENTPD5 TMEM106C ANAPC16 KCNK3 GAA NLRC3 FBN2 TMEM218 QTMAN NRG2 KBTBD3 RARB HPSE2 ZNF692 ACTL6B TMUB1 JARID2 ADPRH LIMCH1 MAP2K2 GNL2 HGF NETO2 NOTCH2 RHBDD1 UBE2G1 RND3 STK39 SOX4 FMNL1 JAM2 YWHAZ LRP10 CPPED1 COL11A1 PEX5L CNTNAP5 HIP1R POU5F1 KDM4C RSPRY1 RNF24 PLD3 CAPN10 PTGES3 HAAO WNT5A SMARCD3 ZNF700 AGT MTMR4 LYPD1 ZNRF1 ENC1 USP54 CLTA FLRT1 CIRBP PCSK5 MANSC1 CCT4 PTMS GALM FBXL20 ANO1 DNAL1 CLK3 LRPAP1 LHPP PMS2 KCND3 XPR1 SHROOM1 UBE2E1 PACS2 RHOH UNC5A FES GADD45A CLCN7 ZNF473 NDOR1 ATP8A1 SDCBP LRRTM2 PLXNA1 GIPR BAG3 DRAM2 MZT2B SLC5A12 KCNH4 GDF15 RHOBTB1 RILPL2 IGLON5 TRERF1 INSM1 CHST15 OLR1 ATP10D ZNF554 MKLN1 LHFPL4 CCNB2 LSM7 ZNF334 HPN PPIC SMG5 USP15 NEK10 KLKB1 HAUS4 PITPNC1 SNX16 CREG1 CCDC85B RHOBTB2 STARD4 CYS1 CDADC1 PEX19 MTF1 TSPAN4 KCNMB4 SPDYE5 ASTN1 PHYHD1 RGS16 HOOK1 HEATR3 GSTA4 HKDC1 PRSS48 TARDBP ZIM2 SLC6A15 FGD5 MGA FAM114A1 CUTC SF3B1 PHRF1 C5orf47 GAP43 GCNT4 PTPN22 MAPRE3 CDC42SE1 MED12L TACC3 TIMP2 RALY PCDHB5 UPK1B FAM110C SOX17 PCGF2 TOR2A DNAL4 ABCC2 RRH SOHLH2 DCTN2 SPMIP2 PANX2 MCM9 TBC1D20 SULT1C4 KALRN SLC39A13 SYDE2 KAT2B GCC2 SLC4A10 CTNNA2 SEC16A TAF13 RNASE1 SPMIP8 CSRP1 FEM1B ADAT1 XYLB KCTD7 ZNF34 LYN DST FIBIN UBTD1 LRRC49 CRTC1 CAPN1 SLFN5 PPP2R3A MXRA7 HMGB1 FEZ1 NGFR WDR83 TPP2 SNX10 IFT74 BICD2 ANKMY2 FJX1 CHAF1B KCNK5 ARMC9 GOLGA6L9 WFS1 STAT5A HNRNPU ABCA5 STK32C CRIP2 WDR17 RBM19 ITGB4 NSA2 DUSP26 WEE2 HUNK ANKRD13B UBE2V2 MYOZ2 DUSP14 INTS1 TEAD3 SYNPO2L IRF3 CD9 SLC45A1 RBM47 CEP68 CD82 CCDC136 LGALS9 LSS KIF25 TCHP GDF11 NAPB BGLAP TSPAN15 TMEM8B CDKN1B RASA2 PNCK EHMT2 PEBP4 WDR19 PPFIA3 ZNF235 ELP2 SCCPDH PKIG KCNN2 TRIM56 DENND3 NKAIN3 CYFIP1 IGFL4 TMEM179 IP6K3 TUBG2 CEP63 SH3BP5L CELF3 LRRC69 PGM2L1 FAM32A NARF ENTPD2 PLIN4 RASL10A PTPN6 HSPA8 CPO PLSCR1 NAP1L2 SLC7A10 CSTF3 SCHIP1 FHL3 CSF3R ZIC4 ARPC2 RPGRIP1 PHLDA1 ZNF215 TSC1 IRAK4 ASNS SNX13 NAV1 ALG3 HBQ1 GYS1 RAN IGSF8 ZNF529 DCP1A CNPY2 PEPD GALNT3 PURG CKB FXR2 ERI3 VCAN FLNA PPM1F ENTREP1 MYL9 FMNL3 TMCO1 CTSK MEF2B SLC43A1 TICAM2 IFIH1 TP53 INPP5E WNK1 ZDHHC12 SOX18 VCF1 TAPBPL SNX33 KLHL11 USP6 UXS1 ELAVL2 ANO4 TESC VOPP1 ALG11 TMEM67 SPEF2 ANXA9 LRP8 CSRNP3 QTGAL SNAPC5 SPTLC3 LIPE RBP5 PKD2L2 FKBP1B RRBP1 PGLS SEMA3A ARHGEF33 MVP KLF15 TRIM3 UBAC2 SLC8A3 ARPC4 USP51 SOX6 ADSL SFN FGF2 MOCS3 CEACAM19 POMP ZNF283 CDC42EP4 GABPA RNF167 NPC2 BATF3 TNKS HELLS STRAP SDC4 DNAJA1
